Gene lists read by software from the paper's tables and supplementary files (Rummagene). Names were converted to human gene symbols, whatever the organism studied; row order is not kept.

Genes (42): AGER, ATIC, CALR, CAMK2D, CASP3, COXFA4, CYCS, DDX39B, EIF4A2, FKBP4, GAPDH, GLS, H2BC21, HSPD1, HSPE1, IK, IL1B, IL6, KHDRBS1, MSN, NCBP1, NDUFS1, NFKB1, OTUB1, PKM, PNP, PPID, PPP2R1A, PRSS3, RAB11B, RANBP1, S100B, SAE1, SF3B6, SNCA, SOD1, SRSF1, SRSF7, STX3, TNF, TPPP3, UQCR10
Column: 12974_2020_2012_MOESM4_ESM.xlsx-A_S100B_vs_PBS-Supplementary_table_4A_Protein-protein_relations_types_of_the_differentially_expressed_proteins_in_S100B_vs_PBS
Caption: signaling pathway, mitochondrial dysfunction, glycolysis I, oxidative phosphorylation, and glycogen degradation III (supplemental table **4**)  Additional file 4: Supplementary table 4A. Protein-protein relations types of the differentially expressed proteins in S100B vs. PBS. Supplementary table 4B. Protein-protein relations types of the differentially expressed proteins in 13.5 mg/kg mino vs. PBS. Supplementary table 4C. Protein-protein relations types of the differentially expressed proteins in 25 mg/kg mino vs. PBS. Supplementary table 4D. Protein-protein relations types of the differentially expressed proteins in 13.5 mg/kg mino vs. S100B. Supplementary table 4E. Protein-protein relations types of the differentially expressed proteins in 25 mg/kg mino vs. S100B. Supplementary table 4F. Protein-protein relations types of the differentially expressed proteins in 25 mg/kg mino vs. 13.5 mg/kg mino

Genes (48): ACOT7, AGER, AP2A1, APRT, ATIC, CALR, CAMK2D, CASP3, CCT5, COXFA4, CYCS, DDX39B, DEK, DPYSL3, EIF4A2, ETFA, FKBP4, G3BP2, GAPDH, GLS, H2BC21, HNRNPM, HNRNPR, HSPD1, HSPE1, IK, IL1B, IL6, KHDRBS1, MSN, NAPB, NCBP1, NDUFS1, NFKB1, OTUB1, PGM1, PKM, PNP, PPP2R1A, PTMS, RPL30, S100B, SAE1, SNCA, SOD1, SRSF1, SRSF7, TNF
Column: 12974_2020_2012_MOESM4_ESM.xlsx-A_S100B_vs_PBS-Unnamed_2

Genes (13): AGER, CAP1, CASP3, CYCS, DCPS, DYNLL1, IL1B, IL6, MSN, NFKB1, RBP3, S100B, TNF
Column: 12974_2020_2012_MOESM4_ESM.xlsx-B_13_5_mg_kg_mino_vs_PBS-Supplementary_table_4B_Protein-protein_relations_types_of_the_differentially_expressed_proteins_in_13_5_mg_kg_mino_vs_PBS

Genes (14): AGER, CAP1, CASP3, CYCS, DCPS, DYNLL1, IL1B, IL6, MSN, NFKB1, RBP3, RPS17, S100B, TNF
Column: 12974_2020_2012_MOESM4_ESM.xlsx-B_13_5_mg_kg_mino_vs_PBS-Unnamed_2

Genes (42): AGER, AHCY, AMPH, CASP3, COX5A, CRABP1, CYCS, DCPS, DEK, DPYSL5, EHD3, EIF4A2, G6PD, GAPDH, GFAP, GSTM5, H2AC20, HBB, HIBADH, HNRNPH1, HNRNPUL2, IL1B, IL6, NFKB1, NOP56, OTUB1, OXCT1, PNP, PRPF19, PSIP1, PURA, RDX, S100B, SDHA, SF3B6, SNRPE, SRSF1, SV2A, TNF, TUBB, TUBB2A, WARS1
Column: 12974_2020_2012_MOESM4_ESM.xlsx-C_25_mg_kg_mino_vs_PBS-Supplementary_table_4C_Protein-protein_relations_types_of_the_differentially_expressed_proteins_in_25_mg_kg_mino_vs_PBS

Genes (45): AGER, AHCY, AKR1B1, AMPH, CASP3, CCT8, COX4I1, CRABP1, CYCS, DCPS, DEK, DPYSL3, EHD3, EIF4A2, FSCN1, FUBP1, G6PD, GAPDH, GFAP, GSTM5, HBB, HIBADH, HNRNPH1, HNRNPUL2, IL1B, IL6, LMNB2, NFKB1, NIPSNAP2, OTUB1, OXCT1, PNP, PRPF19, PSIP1, PURA, RDX, RPS17, S100B, SF3B6, SNRPE, SRSF1, TNF, TUBA4A, TUBB2A, WARS1
Column: 12974_2020_2012_MOESM4_ESM.xlsx-C_25_mg_kg_mino_vs_PBS-Unnamed_2

Genes (15): AGER, CASP3, CYCS, IL1B, IL6, NFKB1, PKM, PNP, PPP2R1A, PSMA4, S100A4, S100B, SYT1, TNF, TUBB4A
Column: 12974_2020_2012_MOESM4_ESM.xlsx-D_13_5_mg_kg_mino_vs_S100B-Supplementary_table_4D_Protein-protein_relations_types_of_the_differentially_expressed_proteins_in_13_5_mg_kg_mino_vs_S100B

Genes (16): AGER, CASP3, CYCS, G3BP2, IL1B, IL6, NFKB1, PKM, PNP, PPP2R1A, PSMA4, S100A4, S100B, SRSF7, SYT1, TNF
Column: 12974_2020_2012_MOESM4_ESM.xlsx-D_13_5_mg_kg_mino_vs_S100B-Unnamed_2

Genes (16): AGER, CASP3, CYCS, DYNC1H1, EHD3, FTL, GFAP, IL1B, IL6, NFKB1, POR, PPP2R1A, PSIP1, S100B, SDHA, TNF
Column: 12974_2020_2012_MOESM4_ESM.xlsx-E_25_mg_kg_mino_vs_S100B-Supplementary_table_4E_Protein-protein_relations_types_of_the_differentially_expressed_proteins_in_25_mg_kg_mino_vs_S100B

Genes (16): AGER, AKR1B1, CASP3, CYCS, DYNC1H1, EHD3, FTL, GFAP, IL1B, IL6, NFKB1, PGM1, POR, PPP2R1A, S100B, TNF
Column: 12974_2020_2012_MOESM4_ESM.xlsx-E_25_mg_kg_mino_vs_S100B-Unnamed_2

Genes (19): AGER, AKR1B1, CAP1, CASP3, CYCS, DPYSL4, IL1B, IL6, NFKB1, PNP, POR, RAB10, S100B, SEPTIN7, SLC6A1, SNRNP70, TNF, TUBA4A, TUBB2A
Column: 12974_2020_2012_MOESM4_ESM.xlsx-F_25_mg_kg_vs_13_5_mg_kg_mino-Unnamed_2

Paper: PMC7737388
